Paper: PMC9318804
Source: Rummagene, which extracts columns of genes from supplementary tables. Genes are given as human symbols even where the study used another organism, and not in the table's order.

Column: life-12-00969.nxml--Unnamed_0
Genes (6): CAT, FUT1, OCA2, PRODH, SOD1, THBS1
